Paper: PMC12131642
Gene lists read by software from the paper's tables and supplementary files (Rummagene). Names were converted to human gene symbols, whatever the organism studied; row order is not kept.

Column: 12885_2025_Article_14394.nxml-Table_3-Gene
Genes (5): CEBPB NEDD4 SEMA3A SERPINE2 TGFBI

Column: 12885_2025_Article_14394.nxml-Table_4-Gene
Genes (5): BARX1 CEBPB EGR4 HLX NR4A2
